Source: Rummagene, which extracts columns of genes from supplementary tables. Genes are given as human symbols even where the study used another organism, and not in the table's order.

Genes (38): HMGCR IGFBP2 APOH GHR APOD GATA6 ABCB4 APOC3 ZFP42 APOO APOA1 APOL2 IGF1 GSTA1 IGF2 APOF APOC4 APOA5 APOA2 APOL1 APOL3 CYP2E1 APOA4 APOL6 APOC1 SCARB1 APOC2 ALB RXRA VIM AFP APOE LDLR POU5F1 APOB HNF4A APOM APOL4
Column: pone.0067296.s003.docx-1-Table_S2A_Regulation_of_gene_expression_for_selected_genes_during_hepatic_differentiation_of_WA09_hES_cells; pone.0067296.s003.docx-2-Table_S2B_Regulation_of_gene_expression_for_selected_genes_during_hepatic_differentiation_of_WK1_iPS_cells_derived_from_hDF1_fibroblasts; pone.0067296.s003.docx-3-Table_S2C_Regulation_of_gene_expression_for_selected_genes_during_hepatic_differentiation_of_WK6_iPS_cells_derived_from_hDF6_fibroblasts; pone.0067296.s005.docx-0-Table_S3_Regulation_of_gene_expression_for_selected_genes_during_hepatic_differentiation_of_WK1_iPS_cells_derived_from_hDF1_fibroblasts; pone.0067296.s006.docx-0-Table_S4_Regulation_of_gene_expression_for_selected_genes_during_hepatic_differentiation_of_WK6_iPS_cells_derived_from_hDF6_fibroblasts; and 1 more
Caption: Primers were designed using the Primer Express software (Applied Biosystems) and are listed in **Table S1**  List of qRT- and RT-PCR primer sequences used in this study. (DOCX)  Click here for additional data file

Paper: PMC3708950
